Gene lists read by software from the paper's tables and supplementary files (Rummagene). Names were converted to human gene symbols, whatever the organism studied; row order is not kept.

Genes (5): C2, C3, C4A, C5, C6
Column: fpsyg-14-1239481.nxml-Table_2-DM1; fpsyg-14-1239481.nxml-Table_2-Unnamed_7; fpsyg-14-1239481.nxml-Table_3-DM1; fpsyg-14-1239481.nxml-Table_4-DM1; fpsyg-14-1239481.nxml-Table_5-DM1; and 2 more

Paper: PMC10875136
